Paper: PMC10552897
Source: Rummagene, which extracts columns of genes from supplementary tables. Genes are given as human symbols even where the study used another organism, and not in the table's order.

Column: MOL2-17-2183-s002.xlsx-Table_S2-Unnamed_1
Caption: score (≥ 8) and deep sequencing coverage was achieved [median: 4075X; range: 2166–6067X (Table **S1**]  Table S1. Clinical data of patients with locoregional disease included in ctDNA sequencing analysis (n = 10). Table S2. Somatic variants revealed by tissue DNA sequencing from the 10 locoregional patients receiving ctDNA sequencing. Table S3. High concordance of variants detected between ctDNA and tissue DNA. Table S4. Complete list of Genes of Interest. Table S5. Clinical Characteristics of Patients in FUSCC‐PC cohort. Table S6. Summary of detected pathogenic variants in FUSCC‐PC cohort. Table S7. Patient‐based actionable mutations and corresponding drugs in FUSCC‐PC cohort. Table S8. Comparison of patient characteristics between FUSCC‐PC cohort and TCGA/MSKCC/SU2C cohorts. Table S9. Associations of all genomic mutation frequencies with ISUP, race, T stage, and age using multivariable logistic regression in locoregional patients. Table S10. Associations of genomic mutation frequencies with ISUP, race, age, timing of metastasis, and tumor volume using multivariable logistic regression in mCSPC patients. Table S11. Associations of genomic mutation frequencies with Gleason Score, race, age, and previous therapies using multivariable logistic regression in mCRPC patients. Table S12. Association of genomic mutations with time to mCRPC in a subset of mCSPC patients (n = 143). Table S13. Association of common genomic alteration and ctDNA fraction with overall survival and progression‐free survival with first‐line ARSI in mCRPC patients (n = 82). Table S14. Complete list of FOXA1 mutations in our study. Table S15. Frequency of FOXA1 mutational classes across disease stages in FUSCC cohort  Click here for additional data file
Genes (19): PHOX2B CDK12 ADGRA2 CHEK2 MED12 UPF1 MAP3K1 MST1 BRCA2 NCOR1 FAT4 SUFU ZFHX3 LRP1B AKT1 TET2 ATM PMS2 KMT2C

Column: MOL2-17-2183-s002.xlsx-Table_S3-Unnamed_5
Genes (41): BCORL1 BCOR ATM CALR CDKN2B CDK6 JAK3 RB1 ALK PTEN CYLD TP53 CDK12 CBL BAP1 MSH2 BRCA1 NCOR1 ATR CRBN AXIN2 CDKN1B EPHB1 BRCA2 CDKN2A CDC73 CIC APC KRAS CTNNB1 PIK3CA MSH6 AR CHEK1 BLM BCL2L11 FOXA1 ERBB2 BMPR1A DNMT3A PIK3R1

Column: MOL2-17-2183-s002.xlsx-Table_S4-Table_S4_Complete_list_of_Genes_of_Interest
Genes (41): AR AKT1 RAF1 PIK3CA EGFR PIK3CB MSH2 CHEK2 CCND1 MLH1 FANCA ERF CDK4 ATR BRIP1 ABRAXAS1 PMS2 BRCA1 PALB2 NCOR1 MRE11 CTNNB1 ATM RAD51B CDKN2B CDKN1B PTEN RAD51D PIK3R1 RB1 CDKN2A RAD51C FOXA1 APC MSH6 RNF43 BRCA2 BRAF NBN KRAS TP53

Column: MOL2-17-2183-s002.xlsx-Table_S6-Unnamed_1
Genes (36): PMS2 ABRAXAS1 TP53 ERF NBN CDKN2A BRCA1 RNF43 BRIP1 BRAF PIK3CB MRE11 CDKN1B PIK3CA ATR ATM APC MSH2 BRCA2 FANCA CTNNB1 PTEN FOXA1 MLH1 PALB2 KRAS EGFR AR RAD51B PIK3R1 CHEK2 NCOR1 AKT1 RB1 MSH6 RAD51D

Column: MOL2-17-2183-s002.xlsx-Table_S9-Table_S9_Associations_of_all_genomic_mutation_frequencies_with_ISUP_race_T_stage_and_age_using_multivariable_logistic_regression_in_locoregional_patients
Genes (35): ERF PIK3R1 PIK3CA AKT1 BRCA1 BRIP1 KRAS CHEK2 PTEN PMS2 DDR1 RAD51B ABRAXAS1 CTNNB1 CDKN2A APC BRAF ATR NBN EGFR MSH2 NCOR1 PALB2 CDKN1B FOXA1 RB1 MSH6 PIK3CB ATM BRCA2 FANCA AR MLH1 RNF43 TP53

Column: MOL2-17-2183-s002.xlsx-Table_S12-Table_S12_Association_of_genomic_mutations_with_time_to_mCRPC_in_a_subset_of_mCSPC_patients_n_143
Genes (10): AR ERF RNF43 BRCA2 ATM PTEN APC TP53 BRIP1 FOXA1

Column: MOL2-17-2183-s002.xlsx-Table_S12-Unnamed_5
Genes (5): TP53 AR APC BRCA2 ERF
